Paper: PMC6794388
Source: Rummagene, which extracts columns of genes from supplementary tables. Genes are given as human symbols even where the study used another organism, and not in the table's order.

Column: Table_1.docx-0-Unnamed_0
Caption: Cytokine analysis via ELISA (Figures 2A–D and **Supplementary Table S1**)  Cytokine/Chemokine level  Click here for additional data file
Genes (15): CCL22, CCL5, CXCL13, CCL3, CCL2, CXCL10, CCL11, IL6, CXCL1, CXCL5, CXCL9, CCL4, IL10, CCL20, CCL17
